Gene lists read by software from the paper's tables and supplementary files (Rummagene). Names were converted to human gene symbols, whatever the organism studied; row order is not kept.

Genes (8): APOA1, APOA4, APOB, APOC1, APOC2, APOC3, APOE, APOM
Column: main.nxml-Table_1-Protein

Paper: PMC12800356
